Gene lists read by software from the paper's tables and supplementary files (Rummagene). Names were converted to human gene symbols, whatever the organism studied; row order is not kept.

Genes (10): PPARG MMP9 AKT1 ALB SRC ESR1 IL2 IGF1 CASP3 EGFR
Column: fphar-16-1619517.nxml-TABLE_1-Targets

Paper: PMC12183265
